Paper: PMC10323579
Gene lists read by software from the paper's tables and supplementary files (Rummagene). Names were converted to human gene symbols, whatever the organism studied; row order is not kept.

Column: jtd-15-06-2905.pdf-8-Gene
Genes (6): COL3A1, MYH11, LOX, ACTA2, TGFBR1, FBN1
